Paper: PMC11067450
Gene lists read by software from the paper's tables and supplementary files (Rummagene). Names were converted to human gene symbols, whatever the organism studied; row order is not kept.

Column: pnas.2311028121.sapp.pdf-1-Target_name
Genes (8): ACTB CCL3 CSF2 ERN1 IL1B MMP3 SERPINE1 TCEAL1

Column: pnas.2311028121.sapp.pdf-2-Target_name
Genes (15): ACTB APPL1 ATF2 CCL3 CSF2 ENO2 ERN1 HSP90AA1 IL1B MAP1B MMP3 NDUFA10 PKM SERPINE1 TCEAL1
